Paper: PMC7884973
Gene lists read by software from the paper's tables and supplementary files (Rummagene). Names were converted to human gene symbols, whatever the organism studied; row order is not kept.

Column: 11356_2021_Article_12647.nxml--Unnamed_0
Caption: for GEE criteria and sub-criteria are provided in Appendix 1 Tables 11, 12, 13, **14**  Fuzzy pairwise comparison with respect to Green Industrial Development (C3)C31C32C33C34C35C36
Genes (5): CKLF, POLR3F, CD82, POLR3G, MIEN1
